Paper: PMC10969857
Source: Rummagene, which extracts columns of genes from supplementary tables. Genes are given as human symbols even where the study used another organism, and not in the table's order.

Column: ijms-25-03358.nxml-Table_2-Diagnostic_Markers
Genes (28): MGMT, SDC2, SFRP1, SPART, HLTF, ZNF304, CDKN2A, SEPTIN9, TFPI2, SFMBT2, VIM, THBD, BMP3, ALX4, RASSF1, TMEFF2, NDRG4, CDH1, PHACTR3, SFRP2, EFHD1, NEUROG1, RUNX3, ITGA4, APC, C9orf50, MLH1, OSMR
